Paper: PMC516440
Source: Rummagene, which extracts columns of genes from supplementary tables. Genes are given as human symbols even where the study used another organism, and not in the table's order.

Column: 1471-2180-4-33.nxml--Unnamed_0
Caption: or not expression of TLR genes would also be altered in flagellin stimulated cells. HT**2**  Change in TLR mRNA levels following TNFα or FliC stimulationGeneTLR1TLR2TLR3TLR4TLR5TLR6TLR7TLR8TLR9TLR10GAPDH
Genes (11): GAPDH TLR1 TLR10 TLR2 TLR3 TLR4 TLR5 TLR6 TLR7 TLR8 TLR9
